Paper: PMC11443877
Source: Rummagene, which extracts columns of genes from supplementary tables. Genes are given as human symbols even where the study used another organism, and not in the table's order.

Column: 12967_2024_5642_MOESM3_ESM.xlsx-Table_S3-Table_S3_Genes_Significantly_Associated_with_ASD_Identified_by_TWAS
Genes (135): ACTR10, ADAMTS13, ADCY3, ANAPC4, ANKRD54, AP1G1, ARL17A, ATG10, ATIC, ATP23, BBOF1, BDH2, BLOC1S2, BNIP3L, C1orf50, CACNB2, CAPN9, CASP8, CCDC66, CD164L2, CEP85, CHRM5, CHURC1, CKMT1A, DDX59, DGCR2, DNAH1, DNAH7, DNLZ, EARS2, EEF1AKMT2, EFEMP1, EIF3H, ENO3, EVI5, FAHD1, FAM111A, FAM153A, FAM167A, FLACC1, FOXRED1, GINM1, GPC5, GPR180, GREM1, GSDME, GSTZ1, H1-0, H3-3A, HP, HPR, HYKK, ID1, IFI27L2, IFNAR2, IFT122, IRX6, ITIH4, KCNG4, KCNS3, KLHL1, KNSTRN, KPNA2, KXD1, LAMC2, LCMT2, LRRC37A, LRRC37A2, MAEA, MAPDA, MAVS, MBD3, MCFD2, MED8, METTL2B, MFAP2, MPI, MPP2, MRPL34, MST1, MTFMT, MUTYH, MYOM2, NAALADL1, NBEAL1, NDUFAF6, NELFCD, NIPSNAP3A, NPEPPS, NUP54, NUP88, PIBF1, PLEKHM1, POLR2I, PPIE, PRH1, RAMP3, RGR, RHCE, RIF1, RNF144B, RNF24, RPS23, RPS27L, RUVBL2, RYBP, SAAL1, SETD9, SH2D7, SLC30A9, SMC2, SND1, SNX16, SNX32, STMP1, STRC, SVBP, SYVN1, TAF1C, TECTB, THBS3, THOC5, TOX4, TRIM66, TRIOBP, TTC34, TUT4, TXNL4B, UVSSA, VPS8, WDR11, WDR6, ZFP1, ZNF584, ZNF589
